Paper: PMC12609199
Source: Rummagene, which extracts columns of genes from supplementary tables. Genes are given as human symbols even where the study used another organism, and not in the table's order.

Column: molecules-30-04159.nxml-Table_2-Target
Genes (6): DGAT2 FABP4 FASN HMGCR LIPG NR1H4
